Source: Rummagene, which extracts columns of genes from supplementary tables. Genes are given as human symbols even where the study used another organism, and not in the table's order.

Genes (6): F5, F8, F2, F3, ATP5PF, F7
Column: IDRD_29_2083723.nxml--Formulation_code
Caption: studied by defining both the bulk and tapped density. The results were showed in **Table 3**  The micrometric characterization of the nano GC solid dispersion formulations: bulk density, tapped density, Hausner’s ratio, Carr’s index, and angle of reposeF1F2F3F4F5F6F7F8

Paper: PMC10228413
